Paper: PMC8233288
Source: Rummagene, which extracts columns of genes from supplementary tables. Genes are given as human symbols even where the study used another organism, and not in the table's order.

Column: 18_2021_Article_3827.nxml--Name
Caption: 282A > T in HDAC6, since it causes chondrodysplasia, brachydactyly, hydrocephaly and microphthalmia (Table **1**)  Ciliary resorption regulators and related diseasesANAPC2AURKABUB1BCALM1CCP110CDC14ACDC20CDK5CENPJCEP41DVL2FBXW7FZD1HDAC6HIF1AINVSKIF24KIF2ANDE1NDEL1NEDD9NEK1NEK2PAFAH1B1PCM1PIFOPLK1TTKVDAC3WNT5A
Genes (30): ANAPC2, AURKA, BUB1B, CALM1, CCP110, CDC14A, CDC20, CDK5, CEP41, CIMAP3, CPAP, DVL2, FBXW7, FZD1, HDAC6, HIF1A, INVS, KIF24, KIF2A, NDE1, NDEL1, NEDD9, NEK1, NEK2, PAFAH1B1, PCM1, PLK1, TTK, VDAC3, WNT5A
